Paper: PMC12661686
Source: Rummagene, which extracts columns of genes from supplementary tables. Genes are given as human symbols even where the study used another organism, and not in the table's order.

Column: 40164_2025_Article_726.nxml-Table_2-Target
Genes (8): ADGRE2 CD33 CD38 CD7 CD70 CLEC12A FLT3 IL3RA
